Paper: PMC7050078
Gene lists read by software from the paper's tables and supplementary files (Rummagene). Names were converted to human gene symbols, whatever the organism studied; row order is not kept.

Column: CAM4-9-1818-s001.xlsx-Table_S1-Table_S1_The_validated_rhythm_genes_and_their_circadian_rhythm_related_functions
Caption: Click here for additional data file
Genes (28): AANAT, BHLHE40, BHLHE41, BMAL2, CLOCK, CRY1, CRY2, CSNK1D, CSNK1E, DBP, EGR3, MTNR1A, MTNR1B, NFIL3, NPAS2, NR1D1, NR1D2, OPN4, PER1, PER2, PER3, PROK2, RORA, RORB, SERPINE1, SIRT1, TIMELESS, TIPIN
